Paper: PMC10104781
Source: Rummagene, which extracts columns of genes from supplementary tables. Genes are given as human symbols even where the study used another organism, and not in the table's order.

Column: 41556_2023_1117_MOESM4_ESM.xlsx-S5_human-gene-protein-abbreviat-Extended_Data_Table_5_Human_gene_protein_abbreviations
Caption: limited and fails to capture vital metabolic signatures (Supplementary Note 1 and Supplementary Table **1)**  Metabolic network analysis software comparison. ‘Custom’ indicates any general .sbml formatted reaction network file. ‘?’ indicates working code that is non-transparent. ‘Uncategorized’ indicates additional information outside of the species reaction network used to inform predictions. Benchmarking performance. Benchmarking was performed using on a custom build running Windows 10 Home, version 10.0.19042 Build 19042; CPU: Intel Core i7-9700F (4.7 GHz Turbo) (eight-core) 3.0 GHz; 2× 16 GB DDR4-2666 UDIMM 1.2V; SSD M.2 (500 GB Digital Storm M.2 Performance Series). Performing a new curation of source files with Metaboverse will require an additional 175 MB of temporary storage space. HILIC retention times. Metabolite abbreviations. Human gene and protein abbreviations. Sourced from genecards.org. Yeast gene and protein abbreviations. Sourced from reactome.org and yeastgenome.org. Other abbreviations
Genes (46): ACLY, ACO1, AGTR2, AK3, AMY1A, AMY1B, AMY1C, AMY2A, AMY2B, ARNT, BUB1, CCNB1, CCND1, CCNE1, CS, DPH6, EEF2, FDX1, FXN, GDA, GLYCTK, GOT2, HAL, HPRT1, KARS1, MAOB, MCAT, MGAM, MORC2, MSRA, MYBL2, NAMPT, NAPRT, ODC1, PGP, PLK1, PPARGC1B, SLC13A2, SLC13A5, SLC25A1, SLC25A18, SLC25A22, SMS, TREH, TXN, XDH
